Gene lists read by software from the paper's tables and supplementary files (Rummagene). Names were converted to human gene symbols, whatever the organism studied; row order is not kept.

Genes (128): ADRA1D AGRP APOB ATP8A2 BAX BCL2 BDNF BHLHE22 CA2 CA3 CARS1 CAT CCL2 CCL4 CD34 CD4 CD40 CD68 CD8A CDKN1B CNTF CPE CRMP1 CUX1 CYP2B6 CYP3A4 DAPK2 DBP EGF EGFR EP300 EPO ERBB2 FLT1 FOS FOSB FOXM1 FURIN GABPA GAPDH GFAP GRB2 GRIN1 GRIN2A GRIN2B HBB HGF HSPB1 HSPB2 IGF1 IL13 IL18 IL1B IL2 IL4 IL6 IRS2 ITGAX JAK2 JUN JUNB JUND KLF6 LPO MAL MAP2K1 MAPK3 MAPK8 MBP MET MMP2 MMP9 MPO MT-CO2 MTOR MYC MYD88 NEUROD1 NFE2L2 NFKB1 NLRP3 NOS2 NOS3 NOTCH1 NPS NTF3 NTS PCNA PDC PECAM1 PGD PI3 PIGS PIK3CA PIK3CB PIK3CD PIK3CG PLA2G1B PPARA PPARG PROC PROM1 PTGS2 PTPRC RAC1 RAF1 RELA RHO RHOA RPE S100B SART3 SCARB1 SELP SLC2A1 SOD2 SP1 SRC STAT3 TIMP1 TLE5 TLR2 TLR4 TNF TUBB4B UCP2 UTRN VWF
Column: pone.0183534.s003.xlsx-w47_relsa_ffmap_satigene128_sym-Gene
Caption: There were only 128 genes out of 7,416 that co-occurred with all 14 terms (**S3 Table**)  128 genes co-occurring with all 14 terms.(XLSX)  Click here for additional data file

Paper: PMC5560588
